Source: Rummagene, which extracts columns of genes from supplementary tables. Genes are given as human symbols even where the study used another organism, and not in the table's order.

Genes (14): AIM2, APOC2, CCNB1, CIRBP, EGR1, FOXP3, FUS, HMGB1, IDH3G, METTL3, MYCN, POM121, SOX9, YTHDF1
Column: peerj-14-20548-s002.docx-0-Targets

Genes (7): AARS1, BSG, EP300, HDAC9, KAT5, LDHA, SIRT3
Column: peerj-14-20548-s003.docx-0-Target

Paper: PMC12794642
